Gene lists read by software from the paper's tables and supplementary files (Rummagene). Names were converted to human gene symbols, whatever the organism studied; row order is not kept.

Genes (112): FAT1 KMT2D COL9A1 CRYL1 GPRC5B NEK6 HADHB TMOD2 MEX3A CHM S100A1 APBB2 EGR2 PRKDC TENM4 PFKFB2 TACC1 ZIK1 TPP1 TNC SYNJ2 MFN2 KCNE4 PIGX CCNA2 RAB31 PDHX DYNC1H1 UBN2 GAL3ST4 S100A2 PMP22 MR1 TET3 PTPRM ENDOD1 NDUFA1 FRZB NEMP2 SLC1A1 VAMP3 SORL1 ELK3 TYRP1 PODXL MYO5B PRRG1 TP53INP1 SERINC1 ERAP2 BIRC6 RPS11 FSTL1 SYNPO2L RRN3 MDN1 UNC13A PDE1C NUP50 HUWE1 DERL1 A2M GPNMB PGM2 GPR19 CD44 MAGI2 CPD KMT2A S100A13 RPS6KA2 FOSB ZNF677 RPL7A HERC2 RPS18 RGS16 ITPR2 ZNF772 SERPINF1 NPIPB11 LPIN2 MSANTD4 PLXNA2 CERK CEP68 CRYAB ITGB1 PPP2R1B SACS COLGALT2 DST ACTC1 YBX1 PLEKHB2 ABI2 EYA2 APOD MBOAT1 TIMP2 COL12A1 ZNF528 MRAS MAP1B FREM2 CHRNA1 RHOJ GPR137B TNRC6B MATN2 MACF1 CRB1
Column: 41419_2023_5813_MOESM7_ESM.xlsx-NCH421k-NCH421k_Control_vs_ACBPKD
Caption: [11] (Fig. 1C). Given that ACBP is upregulated in several cancer types (supplementary Fig S**2A**)  Supplementary Table 2

Genes (113): PFKFB2 UNC13A ITPR2 SORL1 KMT2A PRRG1 ERAP2 TMOD2 TNRC6B PLEKHB2 GPR19 HERC2 FRZB MBOAT1 TACC1 PPP2R1B EGR2 NEK6 PMP22 CEP68 APBB2 MR1 CRB1 SERINC1 SERPINF1 MRAS S100A13 A2M YBX1 TYRP1 ITGB1 MDN1 LPIN2 ABI2 RGS16 ACTC1 ZIK1 UBN2 PDE1C RRN3 GPRC5B MAP1B RHOJ ELK3 TPP1 PLXNA2 GAL3ST4 PODXL CCNA2 RPS18 PTPRM RPS11 DST ZNF528 KMT2D HADHB KCNE4 SLC1A1 SACS APOD SYNPO2L MSANTD4 ENDOD1 TNC FAT1 TENM4 CERK MAGI2 CRYL1 BIRC6 MEX3A DYNC1H1 FREM2 TIMP2 FSTL1 CPD MYO5B FOSB NEMP2 COLGALT2 PRKDC TET3 DBI ZNF772 CHM MATN2 RPL7A RPS6KA2 CHRNA1 PDHX TP53INP1 CD44 DERL1 S100A2 NUP50 VAMP3 EYA2 GPR137B MFN2 CRYAB GPNMB RAB31 MACF1 PGM2 SYNJ2 COL12A1 PIGX COL9A1 HUWE1 S100A1 NDUFA1 NPIPB11 ZNF677
Column: 41419_2023_5813_MOESM7_ESM.xlsx-NCH421k-Unnamed_1
Caption: [11] (Fig. 1C). Given that ACBP is upregulated in several cancer types (supplementary Fig S**2A**)  Supplementary Table 2

Genes (1473): POLR3D NDUFAF2 AKIRIN2 ZNF277 BCORL1 C5orf15 MAGED2 SMIM13 CD200 NCOA3 ALAD LSM3 PDGFD ELMO1 DNAJB11 PPFIBP2 EXO1 WNT3 KANSL1L NCALD TMED10 GLB1 SERF1B PRSS23 TRPC1 CRY2 ASPH POSTN KMT5A FREM1 SMC4 THBS2 PSME3 ST8SIA1 DERL2 KHDRBS3 SERINC5 TRIM37 KLF4 DYNLT3 STEAP2 NSMCE3 SMAD4 RNF11 HDGF VPS26A CHD3 KIF4A CCDC93 SUMF2 MFN2 SLC24A2 PSMD14 TJP2 KIF21A PLEKHA2 MTFR1 HNMT PSMA6 PCMTD2 TAFA2 LPL MRPL45 EXTL3 CHL1 HSDL1 RAB15 TMEM127 PLK1 TFRC INTS13 NIBAN1 ARL17A VTA1 ARHGAP11A POU6F2 IFIT1 ANKRD10 PIANP PER2 CCDC18 YBX1 IL33R SLC35B1 TSPYL2 ST3GAL6 NUDT11 MYC MARVELD1 GNB5 SCLT1 HEXB RPS7 PGCKA1 COPG1 RALGPS2 NCAPG LPAR6 TXNDC12 WIPI1 ATP2B1 BHLHE41 CTDSPL APMAP MTUS1 AIMP2 PHLDB2 ARGLU1 LRRC8C HAX1 CDC50A ABHD13 GOLM1 PKIA ST3GAL1 INAVA CDK5R1 SLC23A2 CDKN3 DMRT2 CMTM6 ANKZF1 NALCN SERPINB5 DKK3 CD58 RTN3 PIGM AP3M2 B3GLCT WBP11 ARRDC3 ALDH1L2 BUB1B KREMEN1 VIT ZNF22 FCMR MAGEF1 EIF2B5 IFT172 NID2 PIP4K2B ANKFN1 NEDD4L PPIE VPS41 LOXL2 KIF2C PTPRC TP63 EXOC6 THOC5 AMPH SEC14L2 SKA1 RUBCNL PCDHB15 PLK2 DNAJC2 FKBP9 AUNIP ZDHHC20 CFL2 IL6 ZFAND6 TOR3A ROPN1B KCTD12 NOP2 PPIL1 THBS1 METTL5 RASAL2 EIF3D KIF14 AKIRIN1 ZNF706 GLRB PKD2 HAND2 UMAD1 SACK1D CRKL ESCO2 DIRAS1 PAFAH1B2 PHTF2 VWA5A SYNC ERBB3 PIM2 HK2 SFRP1 SGCE TMEM167B LOXL3 SLC1A4 CAPN5 ASPM ABHD15 FBN1 ZBTB5 OSBPL1A MYEOV EGR3 ITGA5 ABL2 SWAP70 TIMP2 BCAP29 PAPPA SPRED1 TROAP KLF12 IL17RD USP10 PLD6 WARS1 SEMA4F ARL6IP5 DYNLL2 FAM89A ARHGEF35 ARL6IP6 OPHN1 CANX ASAP2 NES ARHGAP6 STIL FOXC1 AK3 ERCC6L PCDHGB7 MSRB3 SYNJ2 CRBN DIAPH3 PFDN2 AKNA MSTO1 EPRS1 EXOSC8 FAM114A1 NDUFB9 CCNA2 C1orf21 WDR62 CCZ1 STIP1 CSRNP2 HJURP AKR1C2 IMPDH2 RGS16 SLIT2 CD46 NCAM1 RHOJ GPCPD1 DNAJB5 CKAP5 ACTR3B ARAP2 HSPA5 ADM OSBPL2 MANF CASP6 ANKDD1A ALCAM HECW2 LGMN ATRAID NRM ANKRD13C CAP2 IL1R1 ZFP36L1 SERTAD2 RAB5IF MAD1L1 FRAT1 COLGALT1 POPDC3 ARID1A ENOSF1 ST6GALNAC2 RBBP8 OPRD1 DDOST GNG12 LIN37 PRC1 HGF DYRK1A LURAP1L YARS1 KIF22 NFXL1 SUFU SERGEF XBP1 EPHA4 TMEM168 IGSF3 BCL2L2 SHTN1 NOPCHAP1 CHI3L2 FICD HYOU1 BOLA2-SMG1P6 PYM1 STAC MYBL2 MANEA VANGL2 HLA-E KIF23 SCP2 FST FANCD2 FARP1 ADAMTS3 EGR1 NTN4 ZC2HC1A APCDD1L PCDHB10 TOMM20 EGR2 KPNB1 ECE1 ATG16L1 RASGRP1 CDC20 RSAD2 GADD45A MAN1A2 TIA1 RNF130 RBM4 RNF150 MFSD6 MT-ND2 EPB41L5 HOXB13 CIRBP HFE TBC1D31 HRH1 RASA4 CEP55 GOLGA7B NHSL1 SEC61A1 LEPR CMTM4 CACNG6 KCNK2 TGIF2 SLC44A1 MICAL2 GBA1 NRG1 DDX27 SESN2 TXK GABRA3 OPN3 MINDY2 PCYOX1 TPM1 PDHX RPN2 TMEM170B MRPL21 LGI4 SCFD2 GPC6 FHL2 CDC25C PDE5A NCR3LG1 TENT5A FOXO4 TPM4 NFATC2 NTNG1 ASCC2 DAAM2 TCEANC2 ARHGAP21 JDP2 CLIP3 EVA1C PSMC5 ADNP2 PRKCD NUP188 ARHGEF4 MTHFD2 ZFP36L2 JAG1 BUB1 PLCXD2 AURKB TTL PAN2 NCAPH STARD7 IPO5 BORA TPX2 ISCU PCCB CHIC1 FSAF1 DDR2 VEZF1 ATP5PF EFNB2 NEK7 GIMAP2 CA12 HLA-DQA1 CYP1B1 PSMA7 CADM1 RAB39B TMEM158 CPA4 KBTBD8 EIF2AK3 PPT1 ODC1 ANKRD44 PGM3 TMEM68 PTAR1 UBL3 MRPL9 ZCCHC10 TRIM3 NEGR1 TUBA1A SLITRK6 CTH ARHGEF37 TRIB3 SLC43A2 PPP1R10 RLBP1 NELFCD GABRE RBM28 RP9 MTMR2 PHACTR2 HNRNPH2 ETS1 MKI67 HOXB7 INSIG1 DNAJC22 SLC18A1 CCDC15 C9orf85 ORAI3 ZNF473 IL1A COL8A1 ANXA10 ID4 KLHL20 ST3GAL5 MT-CO3 MILR1 CYP2U1 VAT1 TGIF1 TFPI2 CEBPD OSTM1 PROSER1 TPGS2 SLC41A2 SRPX EIF3F MGLL EBNA1BP2 TEX2 BPNT2 STX16 GATAD1 ROR1 MAGEH1 SEMA6A H3-3B COPS5 CPD MIS12 TET1 TENM1 GOT1 BCL2 TLX1 ATXN1 POP1 FAM32A CYFIP2 POGLUT3 GPAT3 PER1 WASHC5 NDC80 EFNB3 EPDR1 KCNS3 ACER3 SPAG5 LINGO2 IER5 TNC ALG8 MTHFD1L NDUFA12 FOXO1 EFNA3 TRIM25 HOXB3 TFIP11 TPP1 DELE1 NME1 NEK2 MYH10 ELK3 CAV1 NT5DC3 GLI3 GXYLT1 EIF2S3 SH3TC2 UAP1 C1S COX7A2L GRB10 IGF2BP2 LGSN CMTM5 TSPAN12 YY1AP1 BLCAP ABRAXAS1 NMT2 P3H1 TGFBI NUP155 EMP1 TCF7L1 GJB1 PDCD11 PPME1 AURKA CIAPIN1 CHST11 NRIP1 TSPYL4 GLS ELOVL7 C3 CD99 CKAP4 MTF1 PDE7B GRPEL1 NYNRIN CCL2 BMX LASP1 YBX3 MDM2 RPL7A SHMT1 PSMG1 PLGRKT RXRG TMEM9B GDNF TBXAS1 DYSF PMM2 BLTP3A CCNF NABP2 SLC5A6 RASSF2 ZNG1E NCSTN LRRCC1 TIMELESS SH3BGR SH3PXD2A ST3GAL3 NOVA2 CELSR2 MXI1 MARK3 IFT80 ZNF207 TARDBP BCL2A1 CARS1 RAB14 UGT8 ANO10 EIF5A2 ALPK2 AKAP12 TCAF1 E2F7 ZNF727 EMB MRPL24 IFT122 CD96 KANK2 CTSO MED8 KCNJ10 RNF182 HAS3 AGMO TLCD4 NIPAL1 DOK6 BHLHE40 ADAM9 IGFBP7 CREBL2 FOSB GTSE1 LAMB1 BEX3 RNF144A FDFT1 SLC6A6 SUSD4 MMGT1 AKR1C1 KCNC4 SLC16A6 SLC7A1 IGSF11 RFC1 CENPN MCAM PURA PERP KLF11 LITAF FZD8 OXR1 ANKRD37 TNFAIP3 AP1S2 PLBD1 ROCK2 EME1 DUSP6 SAV1 PRMT6 HSPA6 SEC24D CSRP1 ENC1 DDIT4 PITRM1 CKAP2L TOP2A ETV1 KRT8 SCD5 CNIH1 IQGAP3 KLF13 CHSY1 AMMECR1 SGO1 TICRR FZD7 LIMCH1 PDE4D FGFR3 CNKSR3 TSR1 PFKFB4 EIF4B ITGB1 PCK2 SF3B2 RAB5B H2AC6 PDK3 ANKH TRPV4 STAT3 AMACR CC2D2A DDIT3 ZBTB18 C6orf120 DEPDC1 RABEPK FGF12 NSDHL SAFB2 SMIM30 ZNF354A RPL12 MYOF CARHSP1 C6orf141 CLMP MAP2 KIAA1549L AVPR1A GRM2 HOXC11 PRKAB2 DNAJA1 RORA COLGALT2 DISC1 KRT81 ERMP1 E2F5 LPAR1 UNC80 FAIM2 ANK3 NRXN3 NNMT SLC41A1 SRD5A3 DIPK1A TMT1B TBC1D8 PPP1R14C KARS1 IFI6 HERPUD1 CXCL1 B3GAT1 CKS2 C14orf132 CREBZF CAMK2N1 KNL1 ACSL3 SMAD5 TMEM35B NAPB MEF2C RAB3D CKAP2 IMPA1 NEU3 KNSTRN OSBPL6 CCND1 SELENOK NPC1 TM2D3 LRRC59 SGMS2 TCF12 STK26 PLEKHG1 KIF20A DIO2 KIF5C QDPR EDEM1 PRDX4 PRMT5 ANKRD1 IL1RAP CCNB2 SERINC3 FBXL2 CDCA2 ST6GALNAC3 KCTD9 TEAD2 POGLUT2 TRIO DBF4 DCHS2 CYSTM1 SUPT6H APOD RHOU FSTL3 DPY19L1 GPR107 NID1 POLR3B B4GALT1 NCEH1 ITGA2 CMBL TOP3A HLA-DOA FOXJ2 TAF7 CCN2 MEGF10 MAP1B REV3L PTPRH TM2D1 TRIM4 ZNF804A BMP2 PRXL2A MICB RAB27B GAB2 KCTD3 WDFY2 SPATS2L GDF11 ELOVL2 LMBR1 RGS5 FABP7 NLK POPDC1 CENPF PCDHB5 EPG5 RASSF4 HAS2 YEATS4 PSME2 C1RL CCNG2 RPL15 RBMS3 VEGFC DISP1 SPAG16 RETREG1 PKP4 STC1 CEP41 STON1 CHD6 PLCXD1 MCOLN3 TMOD1 SOX8 BCHE GNG7 TMPRSS15 SNX9 CDCA3 RPRD1B SEMA4G EMC1 TNFRSF10B FADS2 CIART PPP1R18 SCUBE3 ARPIN CCNG1 MGAT5 CHST6 DPY19L3 FAM222B STK4 GANAB GFPT2 MORC4 BOD1 TMEM225B HES1 TGFB2 COPZ1 AGAP1 TRAIP FBXL17 UROD UPP1 TIFA GPM6B KHNYN AQP3 POLR2C TP53 SAMD4A DRC8 LAMC1 SLC3A2 TAP1 NAV1 ZNF677 SLC14A1 SHCBP1 DNM3 TNFAIP6 GOLGA1 TXN BNIP1 APH1A GPSM2 SYVN1 ARL6IP1 CLDN4 SGK1 TOMM34 SALL2 GBP2 LPGAT1 FOXN3 PAQR8 PLP2 HMGB2 NLGN4X GNPDA1 PLD1 PCDH9 PEX11B NECTIN1 MPLKIP ZNF280D TULP3 RAP1GAP GJA5 LZTFL1 HEY1 NHEJ1 FANCL KIAA0040 FANCI ZNF550 UBQLN4 ANTXR1 STK17A FAM216A LEF1 SEMA3D FOXM1 HMMR ACYP1 CSGALNACT1 PMS2 NPIPA1 YTHDF2 ERO1A ZHX2 OTUD3 MYLK EXT2 DNER RPS3 CTPS1 DBNDD2 R3HDM1 PCDHB13 KLF9 GAL3ST4 IRAK2 GNG11 NTAN1 H6PD ESPL1 EREG FYCO1 LDLR NCAPD3 KIF15 PPP2R5D GPT2 SERPINB1 EBF3 CDKL5 ACSF2 IFT81 RHPN2 COG6 ASAH1 ST6GALNAC5 TRERF1 CADPS2 SLC25A3 LTA4H PTHLH SLC39A14 SCARA5 AFAP1L2 DPY19L2 PBX1 SLC2A1 DTWD2 CEBPZOS SNX12 ARHGAP18 COBL PMEPA1 ZCCHC4 TTLL4 SLC35A5 SPC25 MRGPRX4 ABCB6 CCL5 IL15 CD164 SLC35F1 VCL FBXO7 SMURF1 SYPL1 GIPC1 UFD1 SNAP23 CHRDL1 CEMIP TMEM108 SATB2 OSER1 CACNA2D4 MORC2 FAM91A1 SUSD5 CHRAC1 C5orf24 PTPRB YRDC NTRK2 MYPN AIF1L USF1 TEF CDR2 AEN TXNIP AARSD1 ARHGEF10 SH3BGRL EZH2 GPNMB SLAMF9 LAMA4 PTPDC1 BMI1 PDGFA GEMIN2 COL19A1 FAS LCP1 BNIP3L TMEM229B NAP1L1 FOXRED2 SRPRA NDRG2 TSPAN31 TGFBR1 TMEM50B L1CAM AMIGO2 PCDH1 TUG1 KRT10 PTGFRN RRM2 ZFP14 TMEM117 PGAP1 DNAJC25-GNG10 LYAR HK1 NIPAL3 BSDC1 WSB1 TXNDC11 SETD5 PON2 RAP1GAP2 CXCL3 ASNS GPR37 RYR2 TBX3 ODF2 ARHGAP31 KCTD1 SATB1 PBX3 ACSL4 SYT11 SLC2A11 SLC31A1 PYGL ARL5A FXYD3 USH2A TIPRL ERMAP SCG2 B2M MAML2 HOXA10 MKRN2 PTPN9 ZFYVE1 ATG3 KPNA2 CPNE3 ATP5MK MND1 CPOX TMEM181 CDCA8 ATG4A TCTN2 KSR2 MAP3K9 ACOT13 FCGR2A SOX6 FMR1 SPOCK1 NAV2 NFIL3 RAB31 GREM2 RNF125 EMP2 DNASE2 SOX11 CXCL8 TSPAN6 VGLL4 TMEM231 ABHD5 PIGA SMS KCNMA1 FAXDC2 BMP2K ATF5 ABCA1 CPSF6 UCHL3 PYROXD2 NPR2 CDC45 HNRNPDL CPPED1 PCDHB16 SND1 PPP1R3B PIAS3 GTPBP2 HDLBP AKR1C3 KDM4A INPP5F SCRN1 SNX30 KRT86 TNS3 CD22 MAPT OSBP PDCD5 GARNL3 SH3RF1 LUC7L3 SPARC CSRP2 CTSC RNF19B NRBP1 VLDLR SNF8 PARP1 SIAH2 PID1 TMEM38A OASL CIT VIPAS39 GLDN VCP TRO IQSEC1 ZCCHC24 TMTC4 COL4A4 ING4 NRP1 CAMLG MYO19 AOPEP ABCG2 DPP6 PSPH CAPN2 MYEF2 DGLUCY WARS2 ECM2 VPS35L CPNE1 RHOBTB3 ABHD17C ISOC1 VEGFA CILK1 CSE1L ARSK OR8G5 TMEM106C PREB NTPCR NOMO1 EFEMP1 CRYZ SASH1 FHDC1 KRT15 PCDHB11 MSANTD3 RFTN2 HMOX1 EXT1 ARB2A TMX2 ZP4 MYADM SLC44A2 ADAM23 TMEM214 GTF3A FRMD4B PTN PLEKHB1 SPPL3 ZCWPW1 RNPC3 PRSS12 PITPNC1 SRA1 JPH1 EIF3E CDH19 SSRP1 IGFBP5 ZCCHC3 GPR161 TWNK C5orf46 MGP TWSG1 KIF3A ARG2 TCP11L2 BMF APLP2 LBHD1 CNTNAP1 EIF4G2 LAP3 ITGA7 NUP88 CTDSP2 DCN RUMY1 CHST3 ZMYM3 ATP6V1A FAM156A RBL1 STARD13 TTC17 HNRNPL MRPL10 RAPGEF4 TRIP13 ARHGAP15 ACAN PHF8 APP POLQ UBR3 ABCB4 ORC3 PNPO SEC23B NAMPT OSBPL10 GSTA4 NRN1 CYP26B1 TSPAN13 PEBP1 CD59 TRAM1L1 RASA1 HEXIM1 ADAMTS9 ACTA2 SLC36A1 CEP70 ATXN7L3B PARD6G TAF9 PIMREG PDXDC1 AMD1 MEIS2 WWTR1 CRY1 BORCS7 TRIM2 EFHC1 CCNB1 KIF24 NFKBIZ N4BP2L1 GOLM2 MUC7 MOSMO CTSA RMC1 NDEL1 FAM117B SPECC1L UBE2C HMG20A ABT1 TPT1 PER3 APBB2 PCSK5 APBA1 NDUFS5 HSD17B11 SH3RF2 STC2 ARHGEF28 YKT6 PARD3B PRKAG2 PLP1 EMC7 CLTRN XPO5 SLC9A6 LEPROT PIK3R3 TCEAL7 NLGN1 BCL6 SLC30A6 FAM78B MTPN TTPAL CCDC28A ADAMTS15 ACAD11 MIA2 TGFBRAP1 ADSS2 PLPPR5 BTG1 TJP1 HIP1 RB1 ACSL1 ZPR1 TMC7 TSLIG3B GPR176 JAZF1 TF SYBU UBE4B TNPO3 MYRF ACLY SRSF5 UBQLN2 DLGAP5 SLC2A3 SERPINA3 ARNT2 SKA3 CDKN1A LMBRD1 TCEAL8 TNFRSF21 EPHA5 INSR RMI2 ADAMTS6 MBP TMTC1 RPL14 CES3 KCMF1 CENPA WTAP CD9 COPS3 ELOVL4 NR4A2 ESRRG SLC44A5 NPY1R ZNF3 ZNF587B IGFBP3 NUF2 GINS4 TMEM135 TCF4 TLE4 NPR3 RSRP1 COX20 BTC SCD PTDSS1 CPM COL4A1 SMIM3 ZNF618 HSPA8 SOX5 PLSCR4 PHLPP1 PEX26 TDG FGF13 JADE1 LYSMD2 MFSD1 PEX19 MPZ ZSWIM6 TMEM167A WDR72 PDE4B IRF9 MAPRE2 MXD1 CTSB ZPLD1 CDC6 EID1 LSM1 G3BP2 ATP9A
Column: 41419_2023_5813_MOESM6_ESM.xlsx-LN229-LN229_Control_vs_ACBPKD
Caption: cancer cells, we interrogated the transcriptional profile of GBM cells after ACBP knockdown (Fig S**1**)  Supplementary Table 1

Genes (1474): SCD PEBP1 EPHA5 MARS1 FBN1 ELMO1 GLDN ROR1 LGI4 MIA2 PPIL1 CDC6 DDIT4 CD200 GLS SLC24A2 PIGA ANKDD1A AURKB SMS TNPO3 TMEM158 DPY19L2 HJURP LPAR1 UBQLN4 HEXB RAP1GAP2 BTG1 GOLGA7B IL15 SOX11 ABCB4 GLI3 FHL2 SLIT2 PHACTR2 CHL1 NAP1L1 SALL2 FARP1 GPR107 EIF2B5 SPAG5 RUBCNL PER2 STARD13 SASH1 ZNF587B CEP41 FOXO1 SAFB2 NRIP1 GLB1 LEPROT L1CAM KCNMA1 SLC1A4 NLGN4X RAB3D SELENOK PAN2 RHPN2 ECM2 FAM114A1 CA12 SLC14A1 ARHGAP11A R3HDM1 TMEM168 FOXC1 SAMD4A COL19A1 HNMT CCDC28A STARD7 ARHGAP18 IRAK2 LGSN SYBU MORC4 CREBZF CKAP5 RBL1 VAT1 KCTD1 ZBTB18 UBE4B STX16 CAMLG BCL2 ADAMTS15 RFC1 PREB TRPV4 ZNF3 DDOST HMGB2 SLC23A2 ATP2B1 BCORL1 TUG1 CMTM5 EME1 PHTF2 CCND1 ERCC6L MOSMO PCDHGB7 SYT11 FAIM2 MCOLN3 IL33R GINS4 CLMP POGLUT2 ZNF277 FHDC1 SLC36A1 MYPN SATB1 EDEM1 TCP11L2 PMEPA1 CSRP2 SOX5 CCN2 FGF12 KLF4 TRAM1L1 FAM91A1 LUC7L3 TRAIP WTAP CRY1 ZCCHC3 CDC20 PDGFD WNT3 BCAP29 ANKFN1 KCTD9 SEC61A1 TGFB2 MBP TRO TIFA PTGFRN EMB CKAP4 GSTA4 HLA-E RBMS3 SATB2 RHOU PSPH CLDN4 EPRS1 FMR1 EFNB3 PPFIBP2 ATRAID SPPL3 SGMS2 KREMEN1 SND1 BNIP1 BORA EIF3E THBS2 SAV1 TENM1 PCK2 TCF4 PHLDB2 PAFAH1B2 SLC6A6 RPL12 B3GLCT POPDC1 ISCU IQGAP3 CACNG6 HAS2 DYRK1A KDM4A SLC44A1 PARD6G FYCO1 CDH19 KIAA1549L SLC7A1 PRSS23 PTPRC USP10 NHEJ1 SLC41A1 KNSTRN TMEM181 PSMC5 FAM117B KIF21A BMP2 CTSC MKRN2 EIF4B NDUFB9 TLCD4 THOC5 PCDHB11 CD22 GPC6 YRDC ADSS2 GADD45A USF1 DNAJA1 SERINC5 RLBP1 CPNE3 CCNB2 ARHGEF35 ZFYVE1 ORAI3 FAXDC2 SGCE FAM222B SLC2A1 PGAP1 PLP1 SH3BGRL MANEA CEMIP FANCI TXK DCN CYP1B1 NDUFS5 PDHX ZC2HC1A SUPT6H MCAM CCNG2 IRF9 POLR3B TICRR VTA1 MAGEF1 PSMA6 PKP4 SPRED1 BHLHE41 FOXN3 MICAL2 EGR3 VCL ITGA5 SH3TC2 APLP2 UPP1 SNX30 BCL2A1 GPAT3 RBM28 HRH1 CKAP2L RPS7 RAB39B TMED10 RASSF4 CSRP1 CXCL8 BHLHE40 GDF11 VPS41 NDUFAF2 CCNF TM2D3 DDX27 PIM2 SERPINA3 TOMM20 TPM1 SLC31A1 ATG3 KCMF1 NUDT11 TGIF1 GARNL3 SERF1B FXYD3 INSR TP63 CCL5 ZDHHC20 HSPA6 COPZ1 LPAR6 TGIF2 PRMT6 SYNC UNC80 GPR176 KCTD3 TSPAN13 IFT80 IL17RD MANF TNFRSF10B VLDLR HMG20A NCR3LG1 FAS MYRF NDRG2 CD46 NEGR1 GOT1 FBXL2 GBP2 HAS3 SLC25A3 TMEM106C TLX1 TMEM127 MSRB3 NEDD4L ATXN7L3B CD99 TPP1 ST6GALNAC3 ANKRD10 PON2 APH1A NCOA3 PTPRH SESN2 COX7A2L ANKH POPDC3 WARS1 PAPPA WIPI1 C5orf24 AMACR RPRD1B LASP1 PARD3B TMEM170B GJA5 REV3L GOLM1 PDE4D SERINC3 TMEM68 CHD3 RSAD2 TEX2 ZNF677 ARL6IP5 CD58 WASHC5 IGFBP7 SH3RF1 TCF7L1 JAG1 PPT1 LYSMD2 TMEM214 ALG8 KRT86 TGFBI OSBPL1A DMRT2 MIS12 ZNF804A TLE4 TOMM34 SMIM30 MMGT1 CCZ1 EXT2 LTA4H SMC4 RUMY1 PPP1R10 CARHSP1 CPOX TOP3A YEATS4 KCNJ10 RSRP1 MAGED2 OR8G5 RPS3 ARG2 PERP DIPK1A NFKBIZ EIF2AK3 ACER3 RNF11 NDEL1 AMD1 CEBPD CTSO MYLK LAMB1 ALAD SACK1D SMAD4 NNMT TFIP11 TRIM3 HMOX1 DISP1 RAB31 DGLUCY ZBTB5 TRIM37 CTPS1 FZD7 APMAP PKIA IMPA1 TMEM50B ABCA1 CEBPZOS EMC1 INAVA ARL5A GPR161 TCEANC2 ZCWPW1 RETREG1 TBC1D31 FICD HOXC11 ESPL1 COX20 TMEM167A SCARA5 SEC14L2 UBE2C PTPN9 BTC HYOU1 EMP2 RRM2 CTSA NAPB TCEAL8 CANX KMT5A MND1 SERPINB5 HSPA8 PSMG1 ST6GALNAC2 STIP1 SEMA3D ECE1 CDCA3 CDKN1A RPL15 PLBD1 ADNP2 PYGL TBXAS1 EPB41L5 MAP1B OSBPL2 GPR37 DEPDC1 IMPDH2 MEIS2 DPY19L3 TUBA1A MYOF ABHD13 SNF8 ZNF207 MXI1 MTF1 MAP2 WDR72 KIF4A IGF2BP2 KIF24 ARSK PCDHB13 MAN1A2 RMC1 TTL UGT8 USH2A ELOVL4 LMBR1 SF3B2 CLIP3 PTN ZCCHC24 EREG EVA1C CDC25C PIMREG MYEF2 BORCS7 SLC30A6 KARS1 CPM SWAP70 KRT15 CCDC15 PARP1 PRDX4 LCP1 DPY19L1 NOPCHAP1 IPO5 KANK2 PEX11B TMEM135 MYC ATP6V1A SUMF2 NEK2 DNASE2 VPS26A WDR62 MRPL24 LEF1 CIRBP BCL6 MED8 ARHGEF37 ADAM23 ELOVL2 WSB1 PSMD14 SLC2A3 TEF GPT2 SETD5 NDUFA12 KBTBD8 NTN4 ST3GAL1 ASAH1 GREM2 SLC41A2 ST6GALNAC5 CDKL5 PDE4B PCMTD2 ACAD11 ARL6IP1 MRPL21 FABP7 POGLUT3 TRPC1 BLCAP MILR1 PYROXD2 NFATC2 CMTM6 EBF3 CHST11 VIPAS39 TNFAIP3 TSLIG3B ETV1 AIMP2 TCTN2 CD9 E2F7 HAND2 PDXDC1 STK17A SYNJ2 MFSD6 HIP1 STK26 MICB AGMO CTDSPL HOXB13 FKBP9 RP9 LDLR ARNT2 DNER CDK5R1 BMF HSD17B11 CD164 GPCPD1 ABL2 EXOSC8 TENT5A CCNB1 RASA4 HNRNPL TOP2A NUP155 ZFAND6 P3H1 CFL2 STC1 PDGFA ASCC2 PNPO NPR2 FCMR ARAP2 SRSF5 MPLKIP FAM156A ROPN1B WDFY2 RNF125 ITGA2 PRKAG2 UBR3 NCAPH SOX6 CRYZ ASPM C9orf85 ANKRD13C BUB1B PRC1 ANTXR1 LINGO2 NIPAL3 CHST3 GANAB PPP1R18 JADE1 DIAPH3 TDG RNF144A ACSL4 PIK3R3 SOX8 ZPR1 ANKRD44 TBX3 TSPYL4 ARHGAP21 FRMD4B ZFP36L2 COLGALT1 RFTN2 GEMIN2 NR4A2 NSDHL KPNB1 TMTC4 CES3 NCAPD3 EIF4G2 HES1 ISOC1 SFRP1 SMIM3 GFPT2 SKA3 PKD2 NRM PPIE ACSF2 NFXL1 CYP26B1 TNS3 CIART TJP1 DDIT3 ZNF22 TMTC1 CSE1L TFPI2 OTUD3 COPG1 RAPGEF4 PLD6 ARB2A CHST6 NCAPG BNIP3L EPG5 TIA1 TRIO CTSB GARS1 IL6 PTAR1 PLK1 STON1 FOXJ2 AOPEP NRBP1 KHDRBS3 FRAT1 HERPUD1 ORC3 IL1RAP ARID1A SERGEF NRG1 CENPF G3BP2 IFI6 NT5DC3 DTWD2 TSPAN12 COBL MAPRE2 IGFBP3 PMM2 CCDC93 CTDSP2 PITPNC1 TET1 FCGR2A MTHFD1L ABCB6 EGR2 NOVA2 GRM2 GOLGA1 SLC35A5 CC2D2A PTDSS1 C1orf21 SMURF1 ELOVL7 RAB5IF ZMYM3 H2AC6 PSMA7 NPR3 CEP55 ITGB1 MAD1L1 TRIB3 HAX1 SPC25 CDCA8 NTNG1 SRD5A3 TGFBR1 LSM1 ASNS UBQLN2 PPP2R5D KCNK2 MRPL9 BMI1 CSRNP2 TRIP13 PSME3 ALDH1L2 ZFP36L1 CLTRN CASP6 CXCL1 FANCD2 ERMAP KRT10 AKNA KIF14 ATP5PF KHNYN CCL2 CAMK2N1 GJB1 COPS3 CNKSR3 MRPL45 ING4 C6orf141 SCLT1 CADM1 EGR1 TWNK RORA KCTD12 SMIM13 TMEM38A TM2D1 ODC1 LGMN SLC39A14 MPZ DYNLT3 SEPTIN8 MFSD1 ZHX2 RNF182 SRA1 FOSB HDGF GOLM2 RBBP8 STAT3 RAB14 TIMP2 TMEM35B PROSER1 ZNG1E HFE PYM1 SIAH2 ARL6IP6 RYR2 ANKRD37 UBL3 GTF3A C6orf120 JPH1 FOXO4 CAP2 HNRNPH2 CPA4 ADAMTS6 GATAD1 ABCG2 KIF15 RABEPK ENOSF1 CCNG1 HK2 DYNLL2 POLR3D RHOJ CDCA2 COLGALT2 PIANP NTPCR TBC1D8 ERMP1 NTRK2 RNF150 UAP1 PLP2 CD59 MAPT SLC18A1 NALCN TFRC NTAN1 EFEMP1 SEMA4F BCL2L2 ESCO2 CILK1 TPGS2 CRBN YTHDF2 EXT1 DRC8 FAM89A GNB5 SSRP1 CPNE1 SLC35B1 RTN3 POSTN GDNF PCYOX1 KIF23 CMTM4 NAV2 TPT1 LIMCH1 FBXL17 NUF2 BLTP3A PRKCD PURA NEU3 SERTAD2 FOXM1 AVPR1A SPARC NOP2 WWTR1 FGFR3 PSME2 CDKN3 SHCBP1 NIBAN1 METTL5 AP1S2 NCEH1 HNRNPDL ATP5MK NIPAL1 DYSF EPHA4 KLHL20 MYBL2 AKR1C1 BUB1 XBP1 CNTNAP1 ADAMTS9 TXNDC11 COL4A4 ID4 HLA-DQA1 MYO19 DBI CHIC1 ACSL3 DKK3 LRRC8C HOXB3 AEN MTFR1 C5orf15 TMEM229B GPSM2 CKAP2 MARK3 AKR1C2 ZNF727 NABP2 ABHD17C PIAS3 DPP6 NECTIN1 TIPRL TCAF1 IFT172 THBS1 PCDHB5 MGLL PTPRB KLF11 SEC23B H6PD DAAM2 STK4 VEGFA SLC9A6 UROD ABT1 POLQ SMAD5 EID1 OPN3 POP1 LPGAT1 RASA1 ATF5 PLSCR4 SRPRA YBX3 PTPDC1 IQSEC1 LITAF TMX2 DUSP6 COL4A1 GABRA3 HDLBP AMMECR1 TSPAN6 ANKRD1 UFD1 SCD5 TAF7 CSGALNACT1 CKS2 ZSWIM6 ACTR3B ATXN1 YY1AP1 CEP70 C1RL TRIM25 ARHGEF10 SGK1 KLF12 AFAP1L2 WBP11 PLCXD2 NMT2 DNAJC22 INPP5F SKA1 SNX9 GTSE1 SLAMF9 GXYLT1 C3 NUP188 ODF2 RBM4 MAP3K9 DNAJB5 TJP2 IL1A RASSF2 NUP88 N4BP2L1 TPM4 ETS1 FDFT1 BSDC1 EXTL3 CNIH1 ACOT13 KLF13 NHSL1 ABHD15 DDR2 LOXL3 KIF22 MTUS1 SLC5A6 KRT8 PFKFB4 EXOC6 INTS13 EIF5A2 OPHN1 MSANTD3 VPS35L RASGRP1 LRRC59 ZNF550 DELE1 DERL2 COPS5 NDC80 PDCD11 MRGPRX4 APOD SLC43A2 IGSF3 PAQR8 MUC7 IER5 SNX12 RPL14 NFIL3 SUSD5 KLF9 TMT1B ACSL1 NEK7 TRIM4 CRY2 HMMR SLC44A2 ALPK2 STC2 DIRAS1 GPM6B LOXL2 PLK2 LIN37 NPY1R ARGLU1 AKR1C3 ADAM9 SH3BGR MAGEH1 PCDH9 LRRCC1 MTPN UCHL3 B4GALT1 CPPED1 ABRAXAS1 GNPDA1 LMBRD1 AURKA TEAD2 PIGM PDE5A AK3 FBXO7 ST3GAL3 POU6F2 TARDBP NID2 PLGRKT RNF130 TAFA2 SHMT1 NAMPT VCP STIL PHLPP1 PDCD5 PBX3 FAM32A DBNDD2 PRXL2A C5orf46 KRT81 VGLL4 ST3GAL5 ARHGEF4 CPSF6 B3GAT1 EXO1 RB1 TXNDC12 TCF12 PCDHB15 HLA-DOA LEPR NRXN3 MGP TOR3A SUFU CADPS2 PHF8 ST8SIA1 FZD8 TTC17 SPATS2L RAB27B MDM2 NCALD MKI67 CDR2 EPDR1 TXNIP GRB10 SCUBE3 HEY1 CDC50A PER1 ROCK2 KNL1 SCP2 ITGA7 PRSS12 HECW2 AKAP12 DIO2 CELSR2 NSMCE3 SLC16A6 DNAJB11 FOXRED2 GTPBP2 RALGPS2 ELK3 KSR2 TRIM2 RNPC3 CPD CD96 NRP1 PCDHB16 ARHGAP15 TMEM9B KIF2C VIT GIPC1 PEX26 DNAJC25-GNG10 TSR1 RHOBTB3 GNG12 NPIPA1 CACNA2D4 JDP2 SYVN1 TF RAP1GAP MINDY2 DNM3 KCNC4 ADAMTS3 TPX2 OSTM1 ANKZF1 ERO1A SLC3A2 TRERF1 PRMT5 DOK6 EFNB2 PID1 IGFBP5 ABHD5 YKT6 MTMR2 CHI3L2 PRKAB2 GAB2 TMEM231 ACLY SCRN1 SEMA4G NME1 KANSL1L ZNF706 OXR1 YARS1 HGF ENC1 STAC BMX SGO1 GIMAP2 AARSD1 ZNF280D HOXB7 SRPX SLC44A5 GNG7 SUSD4 ANK3 UMAD1 TNC BPNT2 CENPA QDPR SH3RF2 BMP2K PCDH1 YBX1 ARPIN APCDD1L HEXIM1 IFIT1 ANO10 EFNA3 EZH2 SYPL1 TMEM225B RGS16 NLGN1 GNG11 INSIG1 MFN2 TULP3 CCNA2 SCG2 C1S FST PPME1 FANCL PTHLH MYADM C14orf132 HSPA5 MEGF10 RNF19B TMEM117 GBA1 B2M LZTFL1 ZCCHC10 SLITRK6 OSBPL6 CHD6 EMC7 IGSF11 NCAM1 MARVELD1 VANGL2 AUNIP TMPRSS15 XPO5 CHRAC1 KIAA0040 RXRG MTHFD2 PCDHB10 GPNMB ERBB3 ESRRG MYEOV ATG16L1 CIAPIN1 FADS2 FREM1 RAB5B SPOCK1 RMI2 PGM3 TMEM108 AGAP1 EIF2S3 PPP1R3B KIF5C ARHGAP31 SLC2A11 ARHGAP6 TNFRSF21 APP GRPEL1 PIP4K2B OASL CARS1 NOMO1 ASAP2 AP3M2 PER3 ZFP14 TMC7 TMEM167B PBX1 CMBL TGFBRAP1 LURAP1L ALCAM SERPINB1 TAF9 PLEKHB1 IFT122 RGS5 RASAL2 RPL7A COL8A1 PCCB AIF1L FGF13 CTH LAMC1 NCSTN SNAP23 SEC24D PGCKA1 APBB2 ZCCHC4 ACTA2 BOD1 EBNA1BP2 TXN SH3PXD2A CCDC18 LYAR NES HSDL1 CYSTM1 ZNF473 ARL17A AMIGO2 CYFIP2 NYNRIN DNAJC2 IL1R1 SPAG16 OSER1 GABRE EMP1 PITRM1 CAPN2 MEF2C DBF4 IFT81 NID1 RPN2 BEX3 KCNS3 VEGFC ACAN CDC45 OSBP CIT TSPAN31 MSTO1 AKIRIN2 E2F5 ZP4 SLC35F1 ATG4A PCSK5 FAM216A WARS2 COG6 ARHGEF28 TAP1 EFHC1 TTPAL ARRDC3 MXD1 PLPPR5 PPP1R14C OSBPL10 ACYP1 EIF3F CAV1 JAZF1 MRPL10 PDE7B AMPH TNFAIP6 PFDN2 TROAP LBHD1 CHSY1 GLRB SHTN1 SPECC1L ZNF618 CRKL CAPN5 BCHE KPNA2 PEX19 VWA5A MORC2 AQP3 DCHS2 CHRDL1 TSPYL2 CXCL3 NPC1 FAM78B ZPLD1 ASPH FSTL3 TP53 AKIRIN1 VEZF1 LPL PDK3 FSAF1 STEAP2 KIF20A LAP3 TIMELESS SCFD2 DISC1 TCEAL7 NAV1 EIF3D KIF3A ANXA10 ZNF354A PLEKHG1 RAB15 LSM3 NLK PLD1 APBA1 NELFCD ADM CENPN SEMA6A PMS2 MGAT5 LAMA4 OPRD1 CREBL2 ATP9A H3-3B PLCXD1 TTLL4 TWSG1 DLGAP5 MAML2 ST3GAL6 POLR2C GAL3ST4 MYH10 HK1 NRN1 CYP2U1 PLEKHA2 TMOD1 HOXA10
Column: 41419_2023_5813_MOESM6_ESM.xlsx-LN229-Unnamed_1
Caption: cancer cells, we interrogated the transcriptional profile of GBM cells after ACBP knockdown (Fig S**1**)  Supplementary Table 1

Paper: PMC10148872
